Paper: PMC8446514
Source: Rummagene, which extracts columns of genes from supplementary tables. Genes are given as human symbols even where the study used another organism, and not in the table's order.

Column: DataSheet_2.xlsx-Supplementary_Table_2-Unnamed_0
Caption: analysis between MET and mRNA expression calculated in 443 samples from the TCGA cohort (**Supplementary Table 1**)  Click here for additional data file
Genes (36): CDCA2, AK1, ADRB1, CHI3L2, AP1S1, C6, ALOX5, CNFN, ADAMTSL4, COL1A1, ALOX15B, AGT, C2CD4A, CPB2, ATP1B1, BMAL2, BMP2, CBX2, ADCK5, ANO9, CFAP276, CAMK2N1, ANKRD29, CD34, CD93, COX7A1, BMPER, COL4A4, ADAM8, CACHD1, BIRC5, C8B, CAD, CEBPA, ACY3, CCRL2

Column: DataSheet_2.xlsx-Supplementary_Table_2-Unnamed_1
Caption: analysis between MET and mRNA expression calculated in 443 samples from the TCGA cohort (**Supplementary Table 1**)  Click here for additional data file
Genes (36): ETV1, CRABP2, EMP2, GKN2, FKBP10, CYP27A1, DUSP4, DNASE2B, GAPDH, DPYSL2, CRTAC1, SACK1H, FEN1, GINS2, CYRIA, DHCR24, DUOXA1, DRAM1, CSTA, ENC1, EFNB2, CX3CR1, EGLN3, SACK1D, CSRNP1, CYP24A1, RETREG1, FCGR3B, CTHRC1, CCN1, CX3CL1, CIMIP2B, DUSP1, EXO1, EFNA3, CYS1

Column: DataSheet_2.xlsx-Supplementary_Table_2-Unnamed_2
Caption: analysis between MET and mRNA expression calculated in 443 samples from the TCGA cohort (**Supplementary Table 1**)  Click here for additional data file
Genes (36): MEST, JDP2, IL20RB, MARCKSL1, GSTM5, MUC20, GYPE, MYL9, HABP2, ISG15, MMP13, HYAL2, MFAP2, MARCO, HORMAD1, MUC13, NCKAP5, LGSN, HSH2D, KCNJ8, MFSD2A, LIMK1, MYEOV, IQCN, LAD1, ELAPOR2, KLF6, MNDA, ITIH5, NCKAP1L, LHFPL3, KLK11, MMRN2, GOLGA7B, MANF, ID4

Column: DataSheet_2.xlsx-Supplementary_Table_2-Unnamed_3
Caption: analysis between MET and mRNA expression calculated in 443 samples from the TCGA cohort (**Supplementary Table 1**)  Click here for additional data file
Genes (35): SCG5, NKG7, NKD2, PPP1R14D, RHBDL2, PKNOX2, PAEP, PGC, PDZD2, PCYOX1, NFAM1, SFTPA2, RTN1, PDLIM2, RAB11FIP1, S100A4, PTPN13, PLA2G4A, P2RY1, SELPLG, PODXL2, RXRG, RRM2, SESN1, SEZ6L2, RASGRF1, PCOLCE2, OPLAH, NET1, RAB15, RETN, PRF1, PHACTR2, PKDCC, PLBD1

Column: DataSheet_2.xlsx-Supplementary_Table_2-Unnamed_4
Caption: analysis between MET and mRNA expression calculated in 443 samples from the TCGA cohort (**Supplementary Table 1**)  Click here for additional data file
Genes (36): SULT1C4, VIL1, SLC25A10, USHBP1, SLC17A9, TPPP3, WNT7A, SLC19A3, TSKU, UBASH3B, SMAD6, SIX4, TUBG1, SLC67A1, YDJC, TXNIP, UHRF1, SSTR1, TYMS, SRPK1, TDRKH, ZBTB16, VIPR1, ST14, SYNM, SYNPO2, SGK1, SLC2A1, TOX3, ST8SIA6, SYNJ2, TBX4, THEM5, TBX5, SPOCK2, SLPI
